Source: Rummagene, which extracts columns of genes from supplementary tables. Genes are given as human symbols even where the study used another organism, and not in the table's order.

Genes (95): MMP3, REG3A, SERPINA3, CGA, NPTX1, BCAP29, COL15A1, RARRES1, FBLN5, NOTCH3, MXRA8, MMP17, TEAD3, ADH1B, CREB3L1, PDGFRL, CLMP, IL1R1, GDF15, PCDH10, COL8A1, EVA1B, IL12RB2, COL6A2, OMD, SERPING1, STC2, BDNF, LRRTM4, LRP1, OLFM1, COL1A1, FAM163B, GPC3, AXL, NEGR1, MXRA7, CSMD1, SERPINH1, FBLN1, DES, EPHA4, AGR3, EPHB6, INHBB, B3GLCT, CLEC2L, LRFN2, LRRC37A2, COL18A1, UAP1, C1QTNF3, CRLF1, FABP3, CLCF1, C1QTNF1, CDH3, GPNMB, MAP2K4, FARS2, COL6A3, CDYL2, EPHA5, PLCB1, ADAM23, OLFML3, INHBA, FST, SAA1, MFGE8, RTN4R, MFAP4, TNFRSF11B, FGF5, POSTN, RBP4, CLEC1B, ALDH1A3, ANG, FGFR1, IGDCC3, CHGB, CPB1, ISM1, IGF2, KRT18, SPEF1, SFRP2, PRELP, PTPRR, FCN2, CCN5, CHGA, IL11RA, IGFBP2
Column: 41467_2025_65154_MOESM17_ESM.xlsx-Figure_6-Figure_6b_-_volcano_plot

Genes (509): PRNP, PPP2R5A, CHIC2, IL20, MMP7, GFRA3, IGFBP2, RFXAP, SPATA20, MXRA8, CIRBP, METTL24, C1QTNF1, NRP2, MAP2K4, PLAT, PARP16, DEF6, GRID2, TDP1, FABP3, GDF11, MXRA7, TNFRSF1A, OLR1, CRIM1, MST1R, MTHFD1, FGFR3, TMOD3, EDA, CSNK2A2, SGTA, HNRNPF, BMP15, ARMC10, FGF8, SPINK14, TPO, IL24, DYNAP, SERPINA11, FGF12, TAFA3, BTK, AP4M1, EFNB1, ARHGEF10, SPAST, NANOG, FMR1, LAMA4, SERPINA4, IL32, FABP1, CD96, TGFB1, PRCP, IL17RB, DSC1, TNFRSF1B, HMGB1, EVA1B, TNFSF15, CYB5A, TIMP4, ULBP1, CTSA, MRE11, IL17C, STAU1, CRLF1, TTC1, COL6A3, SHANK1, ZNF329, GALNT10, FBLN5, TNRC6B, TEAD4, INHBA, TNFRSF10D, IL12A, FCN1, CARHSP1, IL3RA, EFNA4, GNS, FBL, GPT, SEMA4C, COL28A1, IL18R1, KLK3, GZMM, CXCL11, LRRC52, MAP3K3, QDPR, DEFB1, LEP, SERPINA12, FARS2, DPYSL3, F2, ETS2, FAS, CSK, TREM1, DIXDC1, HEPACAM2, BAG3, PTX3, CHST6, SERPING1, CCT7, HNF4A, CD47, VNN2, MEF2C, LECT2, RPS3, PARP1, CXCL16, CSDE1, TNFSF14, NR3C1, FCGR3B, ENPP7, KLK8, APAF1, CHST5, CLPB, PRKCZ, CD86, ENTPD1, KCNA10, TXNDC5, SH2D1A, PPID, TCN1, GP5, CDNF, AK1, TBK1, ATP1B3, ELK1, SCT, GLTP, B3GNT8, F7, SSU72, AGR3, LGALS4, GRID1, SCUBE1, RNASE6, CCPG1, IGFLR1, OPRPN, KDR, IL11RA, SIGLEC14, RLBP1, VOPP1, KREMEN2, SPINK2, COL15A1, TNFRSF19, TFF2, KLRC3, FEN1, IL18BP, REG3G, HIKESHI, EDAR, COG8, KLHL12, POTEG, PDPK1, TAX1BP3, GDF15, MPDZ, DAG1, TNFRSF18, ADAM12, PCYOX1, RBFOX2, TOR1AIP1, CSF2, TGFBI, SFTPC, ATG5, HSD17B14, OSBPL11, HSPB1, SCARA3, CLEC4C, CCL18, ENTPD5, DMPK, PLBD2, EDA2R, KRT18, CLCF1, CCL14, PTGS2, SLC35G2, CHEK1, ANGPTL3, C8G, TREM2, CTSH, APOBEC3G, IFNL2, ASGR2, GPC3, MZF1, KNG1, KREMEN1, GHR, NEDD9, SPINT2, KERA, RARRES1, ICOS, MMP9, TIMM50, GZMH, MCL1, DERL1, CCL27, SERPINA10, GBP6, POLH, AKR1B1, NGF, RAB22A, REG3A, PLOD2, PRELP, LYVE1, LRRC37A2, UBXN4, ITIH5, EPHA1, GP1BA, MANBA, KRT20, MLN, EHMT2, STX4, ENOX2, MYL6B, THYN1, SH3BP2, PPIF, FAIM, ITIH3, IL1RAP, CHKB, TPK1, LRP1, MPZ, PPP2R3A, PEAR1, PSAP, DPEP2, CD84, ERP29, PIGR, MMP3, IL4, KIR2DS2, AGFG1, MDM2, CDYL2, PTPRH, TRAPPC4, CTNNB1, SPEF1, DNAJB1, LGMN, ITCH, EWSR1, PPIB, IL22RA1, DEFB132, PDLIM1, PCDHA7, IL12RB2, EIF4H, TEAD3, FCER1A, IGFBPL1, LTB, ZHX1, DOK2, CLK2, CA13, RCVRN, SHISAL2A, BDNF, LRRTM3, PDE9A, CDH3, MAPK13, LGI3, ICAM4, UAP1, MSMP, IL23A, ANG, CA8, RBM39, KEL, MMP10, SPINK5, CA5A, WFDC1, MTPAP, CXCL8, WFDC10A, ZNF264, CD5, CD109, ABL2, NME2, H2AZ1, RNPC3, DSG2, MIA, ANGPTL4, IRF2, SPTLC2, STAT1, METAP1, TXLNA, UNC93B1, NDUFS4, APOE, CFHR4, CSMD1, FCN3, APOA2, CGA, STMN4, ERBB2, ROBO2, ITM2B, XCL1, HAVCR2, AMIGO2, RACGAP1, GAA, SNX17, FTL, MACROD1, CST5, FCRL3, ADAMTS4, CD300A, B3GLCT, JAG2, ERMAP, M6PR, RBP4, CSF3R, DEFB119, TREML2, POSTN, C1orf162, ERAP2, CBLN1, CHST9, KIAA0040, ITPRIPL1, GSTA4, COL1A1, TWSG1, SERPINC1, EPO, MFAP4, CLPSL1, FGA, IL5RA, FGFRL1, PROC, SMTN, B3GALT6, LRRTM4, LEMD1, GPNMB, KLRF1, CHGB, CPD, ISM1, LILRA5, BOC, SPOCK2, FUT5, TMEM106A, PVRIG, CLMP, SOSTDC1, COL6A5, FSTL3, CPB2, CCNB1IP1, CCL16, GZMK, FBLN1, LGALS9, ESD, TMPRSS5, FJX1, FST, TINF2, BDP1, COLGALT1, KLKB1, MBD1, CCL5, SOCS3, CRLF2, LILRB4, INSL4, QRFP, CER1, G0S2, SFRP2, BIRC5, IFNW1, CD14, HNRNPR, C1QTNF3, APOM, ST6GALNAC2, ALDH1A1, SHH, LYPD1, LPO, SERPINA5, FREY1, TST, C6orf58, KIF16B, PCBD1, SELPLG, EIF4A3, ARHGAP1, FCN2, DSC2, GRK2, ALOX15B, MATN3, FRS2, AGAP2, SYT17, CHST2, IL36A, TMOD2, HCK, SERPINH1, CABP7, CMA1, COL13A1, TNFRSF9, OMD, LILRB2, COL18A1, WNT5A, SERPINA3, FGF16, OLFML3, COLEC12, APOL1, FOXJ2, IL1R2, CCL25, H2AC25, IL1R1, ZNF415, USP21, MUC1, MUSK, ESR1, LCK, CTSG, ADH1B, DCUN1D3, C1QL1, TNFRSF11B, CPB1, IL2RG, DRGX, RGS10, GSTP1, SDF2L1, CDHR1, DES, GMEB2, FOLR3, FAM171A1, CFHR1, MMP8, MMP19, LAT, MILR1
Column: 41467_2025_65154_MOESM17_ESM.xlsx-Figure_7-Figure_7b_-_scatter_plot

Genes (56): IL1R1, IL34, UCMA, COLEC12, TNFRSF11B, GSN, SHISAL2A, BMP6, TNFRSF19, PEAR1, EDAR, TNFRSF1A, NRP2, MYL6B, ULBP3, C1orf162, RSPO2, SCARA3, FASN, DCUN1D3, SERPING1, VEGFA, EDA2R, CSNK2A2, COL15A1, VNN2, TMPRSS5, PCDHA7, HIBCH, FLT3LG, DMPK, FCGR2A, ARHGAP1, FABP3, RACGAP1, DAG1, UAP1, POFUT1, PCBD1, CSF1, NAMPT, IL2RG, DEFB119, KERA, BST1, EDA, APOD, ALOX15B, PDCD1, SCUBE1, SMTN, HEPACAM2, FLRT1, ETS2, TIAM1, EFNB1
Column: 41467_2025_65154_MOESM17_ESM.xlsx-Figure_7-Figure_7d_-_main_plot

Genes (56): MMP19, GFRA1, PDCD5, SHC1, C1QL2, TMOD1, IGBP1, RNASE2, UBE2N, CCN2, TST, TLN2, FGFBP3, PDLIM4, TAX1BP3, SNX4, COLEC12, TGFB1, NUDC, SPINK2, SMAD4, CBL, MAP3K3, GPC3, MSMP, CRK, C11orf68, GDF15, FCRL3, SPART, TFF2, ALDH1A1, PGRMC2, EIF4H, PCDHGB2, VPS4A, MPZ, ARL2, EIF4G2, PAM, C1QTNF3, STX4, HSPA1A, CHKB, GSN, ADCYAP1, ETS2, INSRR, ARHGAP1, C1orf198, SMTN, DNASE1L2, TNFRSF11B, CIRBP, DAG1, FABP3
Column: 41467_2025_65154_MOESM17_ESM.xlsx-Figure_8-Figure_8i

Genes (863): EPHA2, FGF1, CPNE1, PEBP1, ROR1, UNC5A, LRP12, BRICD5, ATP1A1, LIFR, C14orf93, CST4, CST8, RBBP5, CTSO, AP2A2, EFNA5, TAX1BP1, TMX3, APOD, SCARF2, DEFB119, LRP2, SCUBE1, GPC1, PPP3R1, GALNT1, CRP, FUT5, RPS3, FAM3D, IGDCC3, ALDH1A3, DCBLD2, FLRT2, MRPL33, STAB2, B4GALT3, TOR1AIP1, SERPINB1, PRSS3, ESAM, ARID3A, SLC5A8, CRELD1, ADAM17, COL6A1, FHIT, PSMD11, BGLAP, PREP, ELAPOR2, PCDHGB2, SH2D1A, NENF, CD177, TMEM59L, ALCAM, IFNGR1, CEACAM19, MTPAP, HAPLN4, UBE2C, GZMA, TYRO3, APOL1, TXLNA, APOF, EEF1B2, CALY, TNFRSF10B, EHF, TEAD4, UBB, KIR3DL3, NRP2, RAP1GAP, RGMA, ALKBH5, B4GALNT1, SNX1, MET, TKT, MIF, CPM, SIGLEC9, TEK, TSPEAR, CRIM1, NACA, PRDX3, PEAR1, EFNA2, KIAA1549L, RPS6KA3, XPNPEP1, IL3RA, ENTREP1, SMIM24, CD14, TRABD, POSTN, YWHAQ, SMURF2, NAGPA, BIN1, NPTX2, HIBCH, AXL, CD300LG, TMEM106A, FGF22, RELT, IL32, STX1A, DNAJB12, LRTM2, SLCO5A1, GPR135, MDH2, LMAN2, GABARAPL1, MYORG, C5orf63, CBLN4, ANGPTL3, ADAMTS4, CLINT1, RAD23A, DEFB108B, F13B, CCL18, UST, ITGB1, BLMH, PCOLCE2, CDSN, RSPO3, PGLYRP1, LOC102724197, DUT, DNAJB14, ADRM1, TWSG1, ALK, PLAUR, CHST2, COLGALT2, GLCE, KLK13, FCRL3, EPDR1, BUB1, MAGI2, LTF, LRRC4C, PTPRU, MANSC1, CPXM1, TXNDC15, ADAMTS6, NTN1, RTN4R, GSN, PGRMC2, DIPK1C, DNAJB11, IL36R, GAD1, OLFM1, STAMBPL1, APBB3, ENPP5, TFF1, TREML2, LRRTM2, COL15A1, C1QL1, IL27, NTRK3, KDR, COL23A1, DDR1, VSNL1, SYT5, SHBG, RPS7, HSD17B7, FAM163B, CBLN1, VDR, SPON1, CLCF1, DSCAM, HRC, L1CAM, LAMC2, LYN, ERBB4, LARGE1, CD58, SCGN, BCL2L2, CGA, SELPLG, C1QTNF1, FCN2, RIC3, CSF3, IGF1R, FLII, DNAJC18, EYS, ADAM22, SEMA4C, NCAM2, HPGDS, COL20A1, DNASE1L2, CSNK2A2, LSAMP, CCL4L1, GDI2, UBQLN4, C22orf15, DLL1, MATN4, ATP1B1, QPCTL, SLITRK1, CRYZL1, HERC1, INSL4, GRIA4, SCARA3, NPTX1, INSRR, C2, HS6ST1, NOTCH1, LILRB1, VWF, SPINK5, CEL, B4GALT2, AMY2B, NLGN2, CPE, CISD1, BTN2A1, ADCYAP1, CFC1, ART3, PCDHGA1, TNR, IGFBP2, IMPDH1, GALNT13, CALN1, SOD2, XRCC1, STX1B, NSF, RNASE1, RET, PEX14, MAZ, IL1RAP, TNFRSF10D, SIGLEC15, VASN, RGMB, GPCPD1, PDCD5, KCNE5, VWA2, WDR1, CPD, NOTCH3, SDF2L1, TAC1, PLA2G2E, CNDP1, STAB1, SPOCK2, REG4, CEND1, RNPC3, CRAT, PDGFRA, CNTN5, GLO1, NECTIN2, NEGR1, CDH7, ENTPD6, PCDHGB4, TMCC3, ASGR2, WIF1, ADAM11, CALCOCO2, OAF, ENO1, CD55, GZMH, CLMP, TSLP, RIPK2, TNFRSF4, RASA1, SLITRK3, FAM174B, DIXDC1, C1orf56, VSIR, CDH11, GABBR1, XXYLT1, CDKN2D, NXPH2, IL18R1, CROT, AZGP1, CSF1, PLXNA1, IL1R2, PRL, TMED2, TNFRSF19, NRBP1, KLK8, EPHA1, SUMO3, SPARCL1, MDH1, FGFR3, BMPR2, ANGPTL1, FLT1, HGF, UNC93B1, PDE9A, RND1, HTRA2, LYZ, ECM1, SOSTDC1, FAAH2, CLEC5A, JTB, HEPACAM2, DEFB132, RANBP3, GPC2, SPOCK1, CPB1, CLK2, ARTN, AIMP1, C1GALT1C1, CPVL, EMILIN3, OAZ1, PDIA3, SEMA6C, ACP2, BCHE, BID, TPI1, APCS, SELE, TMEM106B, PTPRH, CPA2, ESR1, YWHAZ, EVA1C, LAMB1, CHST1, LILRA5, INSL6, DNAJB9, RPLP2, LEMD1, OMD, GHR, PGF, NPPA, HJV, CHST6, CDCP1, ARFGAP2, LMAN2L, AIFM1, TNFRSF11B, CPN1, DOT1L, GDF15, MYZAP, LRRC19, NIP7, IGSF8, FAM234B, ERBB3, IRAG2, CNP, VTN, CADM1, NTRK2, CLEC2L, PCSK7, SLPI, HGS, BAMBI, CLCNKB, FAIM, PUF60, TPK1, TENM4, CCL5, DCUN1D5, F3, UBE2V1, ILF3, CXCL9, FGF19, DMKN, ACLY, KLKB1, EFNB1, GABARAPL2, LRIT3, NECTIN4, ISG15, LRP8, CKB, S100A7, TEAD3, GFRA2, GOLM2, PCDHA7, SUMF2, GATD3, TNFRSF1A, NEO1, IL7, ST6GALNAC5, NLGN3, PLS1, ESM1, LRRTM4, AGT, KLRF1, PLCB1, GAS1, C5, M6PR, TXNRD1, EFNA3, NCAM1, IL23R, DLG4, MAP1LC3B, CXCL16, ADAM9, IFNW1, NLGN4X, TMEM132D, LEP, NPTN, PPY, CEP57, XRCC6, RIGI, METTL1, COL9A1, REXO2, CILP2, CCL22, PAK6, KIRREL3, FUT8, VAPA, MMP19, PSG5, TIAM1, C1QL2, JAG1, TNFRSF14, SEMA6A, NGFR, ADAM12, PTPN11, OXT, SCARF1, NETO2, NTNG1, NUP210L, IL1A, B4GALT6, ALDH1A1, PPIA, CA10, MPO, NR3C2, LRTM1, WFDC10B, RAD23B, CHRDL2, KIR2DL5A, CBL, SFRP4, NFASC, SHANK3, PLXNC1, HBG1, DOCK9, PRDX4, CHGA, KLK11, BRSK2, FGA, ISLR2, FBLN5, JAM2, DKK3, GFRA1, GHRL, IGSF9B, DNER, VIP, DRAXIN, NETO1, INSR, TMPRSS11B, NRXN1, ANXA9, GPNMB, HMGB1, TAFA1, RPS27A, TACO1, LY96, GNLY, CDC42, ANAPC10, EPHB2, ACP6, GLRX2, CCL16, TRABD2A, ARRDC3, GRB7, ICAM5, YWHAG, MTX2, HHIP, RFNG, PLXDC2, ATG5, YBX1, UBE2N, KPNA6, STX8, MCF2L, PCDH10, LRP1, FCAMR, H1-2, IGSF3, C9, AMIGO2, NLGN1, BTD, LHB, STIM1, VTI1A, TP53I11, NPDC1, TMEM119, CFP, IRF1, FIBCD1, RIDA, MSMP, HIBADH, RABEPK, UMOD, GPT, FANCL, UCN3, GPD1, PCDHGA10, FAM209B, PDIA6, ARHGAP5, SEMA7A, IL6R, CLEC1B, MBL2, SULT1E1, NELL1, TNFRSF11A, BTC, PRKCSH, APOB, MFGE8, SUN3, MANSC4, HSPA8, FKBP14, ERLEC1, CRTAC1, FZD10, FNDC5, PDE3A, CHKB, HLA-DQA2, POMGNT2, EPHA4, ISM1, GORAB, CD200, MICB, DNAJB1, C8A, DCN, TPRKB, SH3BGRL, INHBC, COLGALT1, ANKRD46, CD5L, METAP1, IL11RA, GPC5, FSTL4, CNTN1, CD36, ENTPD1, PSMD7, NRG3, TOPBP1, PPCDC, TNFSF9, LINGO1, TMEM132B, STX12, TPT1, IFNGR2, PCDHGA12, ZNF23, MCFD2, STAT1, DLK1, ISL1, PRKCG, BICDL1, THBS1, APLP2, VWC2L, F9, TMEM132C, BGN, TMIE, MSRA, LILRA3, CHL1, ST3GAL6, SLITRK5, ROBO2, EPHA10, SLC30A5, CNOT1, FCGR2B, KIT, CD59, LRIG3, MXRA8, ECI2, PAPSS1, B3GLCT, OLFM2, AKT2, MMP16, HBE1, AGAP2, PGM1, ZNF18, DPYSL5, TAFA4, DNAJA2, HTN1, DMPK, COLEC11, SV2A, ECE1, STX2, VWC2, GDF11, RBM22, OBI1, C1orf115, SAA1, SNRPF, PIN4, MFAP2, FAM20B, FLRT3, ALDOA, C1QTNF2, AFM, FIG4, TFPI2, IL17RB, LYVE1, CTNNB1, CACNA2D3, PTPRJ, ENPP7, ENDOU, COMMD7, NPPB, GNPNAT1, EID3, TNFRSF18, LINGO3, CNTN4, ITGB7, NMU, DNAJC27, LIPA, BPNT2, AHSA1, INHBB, TMEM9, FAM177A1, BMPR1A, MAPK8, SSMEM1, PGRMC1, COCH, ACHE, IL6ST, TMX2, MAN2B2, PEX39, B3GALT6, PCDHA4, SYT9, ATP1B2, MANEA, ACACB, KLK3, SEMG2, STX3, CDH15, USP8, CFB, CLEC4M, CCK, CUZD1, ADAMTSL2, CYP3A4, GJD2, GRB2, FAM171A1, TGFB1, CCN4, PACSIN1, RAC1, CFD, VOPP1, ING1, TMEM132A, HBQ1, ETS2, PPP2R5A, COL18A1, IGSF11, CHRD, CAPSL, ST8SIA3, NGF, NUDT9, SMOC1, PDIA4, SPINK2, YWHAB, SAP18, CA11, SYNCRIP, HEXIM2, EHBP1, CCL25, STMN2, MMP8, GOLM1, C6, EDA, ADSL, TENM2, PCDH9, DSG2, FOLR3, NTM, FABP4, DNM2, COL9A2, LY9, FTL, SPINK6, ARMC10, LRP11, SMURF1, TPST1, NBL1, ADAM23, CNTFR, GALNT7, EGFR, LCT, HAVCR2, PLD3, QPCT, BCAN, TNFSF4, EPHA5, ST3GAL5, EPHB6, FAM3B, APCDD1, FRS2, ULBP3, CD274, PPBP, FABP3, CDHR3, BST1, AGAP3, NAB1, KLRC3, NPW, RAF1, C4BPA, DARS2, THPO, CALB1, KIF22, CCL3, IGDCC4, UNC5D, PLXNB2, ITGB3, CREG1, GPR107, IFNL1, DYNAP, PCDHAC2, MZT1, LTB4R, SIAE
Column: 41467_2025_65154_MOESM17_ESM.xlsx-Figure_9-Unnamed_4

Genes (380): PSD2, NECTIN2, B4GALT6, SYTL4, LRFN2, BRSK2, CLEC2L, TAFA5, ENTPD3, PRKAR1B, FAAH2, SLC14A1, IL1RAP, SLITRK4, ICAM2, P2RX6, TEK, NPDC1, TENM3, RGMA, FGF12, FLT1, ITIH4, ALCAM, XRCC4, EPHA10, GFAP, TLN2, FSTL5, RSPO4, IL6ST, GFRA1, NRXN1, HSP90B1, MMRN2, VWC2, EFNB1, TMEM132A, ITIH2, CEACAM19, EIF4G3, ESAM, EFNB3, IL36R, PAK5, LCORL, NEO1, CCK, LAMB1, CCL2, POLI, UBE2J1, HHIP, ADGRG2, FGFR3, GALNT13, STMN3, IGSF11, TFPI2, PDGFRA, PLCB1, ABO, DEFB1, ST6GALNAC5, C9, CNTN4, MTX2, FLRT1, EPHB2, TAFA4, SLITRK3, LGR5, CHST1, RBP7, CHGA, FRS2, STX1B, ANK2, LRIG3, ROS1, ATP1B1, ACACB, FABP1, CAMK1D, EGFR, ZNF382, GRB10, BCAP29, CDH5, SYT5, SV2A, SELE, LINGO1, CDON, INA, PTK2, AURKA, COCH, SCN2B, VIP, PDE3A, MMP16, ITSN1, APOL1, SPEF1, DOC2B, FREM2, DSCAM, EPHA4, CA7, ADAMTSL2, OPHN1, NSG1, SLC6A9, UNC5B, MAP4K3, NTNG1, GFRA2, LARGE1, ENTREP1, POLE2, GPIHBP1, ENTPD1, IL17RB, NETO1, CNTN5, TMEM132C, QKI, FCN3, KIAA1549L, MMP7, FAM171A1, PODXL2, ELAPOR2, NDRG4, SEC11C, CAPN3, SHANK1, BDNF, TAFA1, AMY2B, GABBR1, NLRP1, EPHA5, RSPO2, NCAM2, GPT, NTN4, EPHB3, SYNGR3, SLC26A7, CALN1, CNTN2, ST6GALNAC1, UNC5A, TMEM108, COLEC10, STAMBPL1, JAG1, NOVA1, CHL1, TREML1, ENG, SEMA6C, TEAD4, NTS, LRP8, WFDC1, MASP1, LRRTM4, NRXN2, PLVAP, VWF, MAP2K4, CYTL1, FKBP2, FAM3D, TFR2, CSMD2, RXFP1, TXNDC15, NRG2, CDH2, PTPRJ, TMEM132B, KREMEN1, ICAM5, ETV5, GPC5, SMOC1, TENM2, IGSF3, CNTNAP5, LINGO3, NELL1, EDA2R, EPHA3, ATP1B2, GRIA4, RAP1GAP, JAM2, MSRA, VWA2, COLEC12, TPST1, NT5DC3, TMEM59L, SVEP1, AHSG, CDH11, GALNT7, SPON1, CHEK1, ADAM12, VTI1A, PRSS35, CRISP3, KIRREL3, LRP2, IGSF9B, VSNL1, HS3ST4, DNAJB9, PPP2R3A, C5, NR3C2, PIM1, ABL1, FHIT, HERC1, PCDH10, IL12RB2, DCBLD2, P4HB, RBM24, FGF20, MGAT4C, SYT11, FLRT2, DLL1, GJA1, TAFA2, KNG1, PRKCG, TPK1, PCDH9, RORB, ABLIM3, QPCT, DNER, IL6, JPH3, RTN4R, ZNRF3, CCL23, ADAM23, B4GALT3, EPHB6, NCAM1, KIF23, LRP11, PAM, B3GLCT, HAPLN4, GAD1, ERLEC1, CA2, ENAH, LRRTM2, NETO2, TMCC3, STOM, ADAM32, CSPG4, MPZL2, PGF, CRTAC1, NLGN1, CBLN4, UNC5D, PLEKHA7, SEMA4D, ART3, PTPRR, RND1, ASIC4, ARHGAP5, CHRD, TENM4, NTRK2, FGF17, NRG3, SLITRK1, LIFR, FBXL4, FGA, ST8SIA3, PRKCB, ALK, COL25A1, PPM1L, STMN2, F3, ISLR2, IGF1R, GPC2, PREP, NTRK3, VOPP1, ADAM22, ADAM11, NLGN2, PDE1A, TNFRSF17, FAM234B, PRR16, SIRPB2, SCARA3, DNAJB2, CHST6, MPDZ, C11orf87, NTM, VWC2L, FGL1, TMEM132D, KCNJ11, ITM2A, FAM163B, KCNIP3, CA10, CALY, BMP6, ROR1, CGREF1, MUSK, CD36, SMURF1, EFNA5, OLFM1, MCF2L, FSTL4, IGSF8, CNTFR, PLK1, LRRC4C, FLRT3, NRP1, GRID2, IL33, BCAR3, NEGR1, TYRO3, PLXDC2, RPN1, PDIA6, DNAJB11, CNDP1, SHANK3, EFNB2, SLC3A1, LRP12, STX1A, MET, COLQ, ZPBP, DKK2, KAT2B, SEMA4B, LRTM2, KLRC3, BRICD5, MAGI2, CRELD1, CACNA2D3, CCL14, HIBADH, WIF1, MYDGF, AGT
Column: 41467_2025_65154_MOESM17_ESM.xlsx-Figure_9-Figure_9d

Genes (36): GPNMB, CSF1R, CTBS, CD8A, UMOD, CDCP1, IL2RB, HLA-DQA2, FBXL4, FCMR, AXIN2, WARS1, LAG3, MMP8, CD300C, TREM1, CD40, C9, CRTAM, LGALS9, CGA, COLGALT1, LILRA5, RAB22A, IL1RN, CHI3L1, PRB4, SERPINA3, VCY, LTB, FCRL1, MSRB3, CXCL9, ANP32B, MMP7, LYZ
Column: 41467_2025_65154_MOESM17_ESM.xlsx-Supplementary_Figure_1-Supplementary_Figure_1b_-_scatter_plot

Genes (17): IL6, HBG1, IL2RB, KCNIP3, CGA, MMP8, G3BP2, LILRA5, CD300C, TNFSF13B, MMP7, NEFL, CHI3L1, SPP1, PRB4, LYZ, MSRB3
Column: 41467_2025_65154_MOESM17_ESM.xlsx-Supplementary_Figure_1-Supplementary_Figure_1c

Genes (93): LGALS9, PCDHGA10, SEMA3G, DLL1, SERPINA3, PLXNA1, CNDP1, NEFH, MAP4K1, CHIT1, CTBS, PRKAR1B, CCL17, ECM1, ST8SIA3, CD40, NRG1, VTI1A, GPNMB, RFNG, RAB22A, ROR1, CPD, PCDHGA12, HEXIM2, ANP32B, PCDHA7, CREB3L4, PDIA4, GZMA, VCY, TAX1BP1, GJD2, TMCC3, JAM2, AXIN2, CD55, MMP9, TMX3, CST7, RSPO4, PDE6D, PCDHAC2, PRKCB, HERC1, C1GALT1C1, PRSS3, ROBO3, CXCL9, AGAP3, ANG, UBQLN4, THPO, TRABD2A, ANXA2, DCBLD2, ITGB1, FCMR, FMOD, ADCYAP1, NBL1, CILP2, TIE1, LAG3, S100A11, TNFRSF9, APOD, SELPLG, RAF1, CDCP1, CRIM1, FGFR3, HLA-DQA2, CD7, CRTAM, PRKCG, ROBO4, VTI1B, CHI3L1, TNFRSF1B, CD8A, LILRA5, PEX14, TREM1, SRL, DNAJB9, CLINT1, JAG1, TAFA4, DLD, CGA, OLR1, MMP7
Column: 41467_2025_65154_MOESM17_ESM.xlsx-Supplementary_Figure_3-Supplementary_Figure_3a

Genes (284): NTM, EPHA4, PLCB1, PAK6, MMP7, TFPI2, NDRG4, SEMA3C, FAM234B, TIE1, RGMA, CA8, SLITRK1, SCARF1, BMPR1A, BRICD5, CNTN5, HAPLN4, CNTN4, UNC5A, GFUS, TMEM132C, DKK3, SYT5, FAM3D, TEK, SCN2B, ELAPOR2, EPHA2, WFDC1, HHIP, LINGO3, DNER, ACP6, QDPR, CALY, TAFA1, SEMA6B, ELMO1, FGF12, ADAMTS1, LRTM2, ARL2, PRKAR1B, DNAJB2, STAMBPL1, TNR, APOL1, PCSK1, CEACAM19, ENTPD3, ATP1B1, ROBO4, WNT5A, AMY2B, SYT11, KIAA1549L, IL33, BAMBI, NRG1, CCL21, BCAP29, ACHE, LSAMP, IGFL4, PRSS3, NXPH2, FSTL4, COL9A2, NPTX1, STMN2, CDH5, STOX1, EPHB2, EPHA10, NT5DC3, PCSK1N, VWC2, SOCS3, NPTXR, ALDOC, UNC5D, DLL4, CADM1, CLEC2L, GLCE, LRRTM4, CAMK1D, CD200, UNC5B, PIANP, FAM241A, LRP2, CHST6, ARSB, EFNB3, FLRT2, SPOCK1, PREP, RSPO4, DLK2, CRTAC1, MAGI2, CNDP1, ALCAM, NRP1, GPC2, GRIA4, GALNT13, TMEM132D, VWC2L, PDXP, SEMA3G, ROBO2, IGSF11, IL20RA, BCAR3, LRRC37A2, DSCAM, TMCC3, GOLM1, LAYN, HERC1, VSNL1, CHL1, ESAM, MET, CA4, ADAM22, ITIH4, CSDC2, TNC, VIP, GALNT7, SV2A, GC, PTPRJ, CDH12, CHGB, IGSF3, NCAM1, FSTL5, BCAM, NEO1, MMP17, ALK, MMP16, HIBADH, CNTFR, DKK2, RBP7, PRKCB, ANXA2, EFNA5, LRFN2, NTRK3, WIF1, CEND1, EFNB2, SVEP1, LRP11, TAFA4, JAM3, GAD1, FREM2, NECTIN2, EPHA5, PDGFRA, LARGE1, CHRD, PCDH10, NETO1, MUSK, UNC5C, IL6ST, DDR1, GFRA1, CACNA2D3, SHANK3, NRXN3, NFASC, SMURF1, NRG3, B3GLCT, KIRREL3, NRG4, TF, IGLON5, CSPG4, FLT4, ROR1, TIMP4, IGSF8, ANGPT1, PTPRD, LYVE1, EPHB6, LRP12, STX1A, NEGR1, FAAH2, CHGA, NTNG1, GFRA2, CRELD1, VTI1A, NLGN2, ADAM23, CCK, ANGPT2, BRSK2, JAG1, OLFM1, TMEM132A, STX1B, DCBLD2, ENG, TAFA5, LAMB1, SPON1, SEMA6A, NPDC1, CHST1, CBLN4, RAP1GAP, FOLH1, LRP8, B4GALT6, CD59, EPHB3, ST8SIA3, JAM2, ENOX2, CA10, PTPRR, TENM4, ADAMTS4, FHIT, LRTM1, SMOC1, PCDHGA12, DLL1, SEMA4D, STMN3, UST, NAGPA, COCH, NSG1, GABBR1, PRKCG, FAM163B, CHRDL2, SLITRK4, FLRT3, GPC5, CEACAM1, NTN4, TYRO3, NLGN1, ACYP2, TNFRSF11A, NELL1, ENTREP1, TMEM132B, NRXN1, ASGR1, FGFR3, PCDH9, NEFH, SNTB1, TCTN2, MMRN2, NCAM2, ITGB1, CHAD, ROBO1, RTN4R, ACACB, NTS, DOC2B, SEMA6C, FLRT1, EPHA7, CRIPTO
Column: 41467_2025_65154_MOESM17_ESM.xlsx-Supplementary_Figure_3-Supplementary_Figure_3b

Genes (37): MUC15, SERPINA5, IGFL1, UBA2, CA8, CD38, CD86, TNFRSF13B, NAAA, FASLG, COX8A, HIBADH, KAZALD1, TREML4, MFAP5, FGR, STOX1, SIRPB1, CD200R1L, GZMB, RAP2A, SECTM1, KLRG1, ATG5, MAVS, TNFRSF17, MRPL14, CRYBB2, TNFSF11, PDGFRL, AIFM1, IL5RA, CTSH, ATRAID, ID2, TMEM40, HLA-DMA
Column: 41467_2025_65154_MOESM17_ESM.xlsx-Supplementary_Figure_3-Supplementary_Figure_3d_-_main_plot; 41467_2025_65154_MOESM17_ESM.xlsx-Supplementary_Figure_3-Supplementary_Figure_3e

Genes (43): FCER1A, HEPACAM2, TMOD2, GSTP1, INSL4, MSMP, COLEC12, ASGR2, SEMA4C, DMPK, FABP3, COL6A5, PDE9A, PTPRH, EFNA4, PCDHA7, IL11RA, AKR1B1, TNRC6B, KLRC3, TNFRSF19, TWSG1, RNPC3, PEAR1, OSBPL11, EFNB1, SDF2L1, NRP2, GPT, PDLIM1, CHKB, RBFOX2, SERPINA3, TPK1, CSNK2A2, EWSR1, IARS1, SHISAL2A, M6PR, EDAR, MXRA8, TXLNA, TNFRSF1B
Column: 41467_2025_65154_MOESM17_ESM.xlsx-Supplementary_Figure_4-Supplementary_Figure_4c

Paper: PMC12695886 (part 2 of 2)
